Paper: PMC3482582
Source: Rummagene, which extracts columns of genes from supplementary tables. Genes are given as human symbols even where the study used another organism, and not in the table's order.

Column: 1471-2199-13-22.nxml--geNorm; 1471-2199-13-22.nxml--NormFinder; 1471-2199-13-22.nxml--Unnamed_4; 1471-2199-13-22.nxml--Unnamed_6
Caption: identical between the geNorm program and the hkgFinder tool (Figure 1; Tables 3 and **4**)  Comparison of reference gene expression stability* as determined by four different software packagesGeneRDN18RDN25RDN5.8UBC13PGK1UBC7PPIARPL13AACT1SDHA
Genes (6): SDHA, UBE2N, PPIA, RPL13A, PGK1, TRAF3IP2
